Paper: PMC13512970
Gene lists read by software from the paper's tables and supplementary files (Rummagene). Names were converted to human gene symbols, whatever the organism studied; row order is not kept.

Column: v1.xml-Table_1-Neighboring_Protein-Coding_Gene_Name
Genes (8): FOXD3 GRID2 IGSF21 LRFN2 MAT1A PAICS TNFSF11 USP44

Column: v1.xml-Table_2-Neighboring_Protein-Coding_Gene_Name
Genes (7): COL5A1 CRISPLD2 GATA2 GATA3 IGF2 RUNX1 SOWAHB

Column: v1.xml-Table_3-Neighboring_Protein-Coding_Gene_Name
Genes (6): BST2 HLA-A IRF1 L3MBTL4 PSMB8 ZDHHC14

Column: v1.xml-Table_4-Neighboring_Protein-Coding_Gene_Name
Genes (6): BCOR BLID IGF2 IL7 TGFB2 WARS1
